Paper: PMC11452344
Source: Rummagene, which extracts columns of genes from supplementary tables. Genes are given as human symbols even where the study used another organism, and not in the table's order.

Column: 41593_2024_1737_MOESM3_ESM.xlsx-ST1_Fig2-5-Supplementary_Table_1_Summary_statistics_of_protein_differential_abundance_across_the_different_A_T_categories
Genes (1312): A1BG, ABCA2, ABHD14B, ABL1, ACAN, ACE, ACHE, ACP5, ACP6, ACTA2, ACVRL1, ACY1, ACY3, ACYP1, ADA, ADA2, ADAM12, ADAM15, ADAM22, ADAM23, ADAM8, ADAM9, ADAMTS1, ADAMTS13, ADAMTS15, ADAMTS4, ADAMTS8, ADAMTSL2, ADAMTSL5, ADGRB3, ADGRD1, ADGRE2, ADGRE5, ADGRF5, ADGRG1, ADGRG2, ADIPOQ, ADM, AFM, AGER, AGRN, AGRP, AGT, AHCY, AHNAK2, AHSG, ALCAM, ALDH1A1, AMY1A, AMY2A, AMY2B, ANG, ANGPT1, ANGPT2, ANGPTL1, ANGPTL2, ANGPTL3, ANGPTL4, ANGPTL7, ANPEP, ANXA2, ANXA3, ANXA4, AOC3, APCS, APEX1, APLP1, APOA1, APOA4, APOC1, APOD, APOE, APOF, APOH, APOL1, APOM, APP, AREG, ARL13B, ARSA, ARSB, ART3, ASAH1, ASAH2, ASGR2, ASRGL1, ATOX1, ATP5IF1, ATRAID, ATRN, ATXN3, AXL, B2M, B4GALT1, B4GAT1, BAMBI, BCAM, BCAN, BCAT1, BCHE, BCL2, BCL2L11, BGLAP, BGN, BLMH, BLVRB, BMP4, BMP6, BMPER, BNIP3L, BOC, BPIFB1, BPIFB2, BRSK2, BSG, BST1, BST2, BTC, BTD, BTN2A1, BTN3A2, C1QA, C1QL2, C1QTNF1, C1QTNF5, C1QTNF9, C1R, C1RL, C1S, C1orf56, C2, C3, C4BPB, C5, C6orf58, C7, C8B, C9, CA1, CA11, CA12, CA14, CA2, CA3, CA4, CA9, CACYBP, CALB1, CALB2, CALCA, CALCB, CALY, CANT1, CAPG, CAPS, CASP3, CAT, CBLIF, CBLN4, CC2D1A, CCDC80, CCER2, CCL14, CCL15, CCL16, CCL17, CCL18, CCL19, CCL2, CCL21, CCL22, CCL23, CCL24, CCL3, CCL4, CCL8, CCN1, CCN2, CCN3, CCN4, CCN5, CD109, CD14, CD160, CD163, CD164, CD164L2, CD177, CD1C, CD200, CD209, CD22, CD244, CD248, CD27, CD274, CD276, CD300A, CD300C, CD300E, CD300LF, CD300LG, CD302, CD33, CD38, CD40, CD46, CD48, CD5, CD55, CD58, CD59, CD5L, CD69, CD74, CD79B, CD80, CD83, CD84, CD86, CD8A, CD93, CD99, CD99L2, CDA, CDCP1, CDH1, CDH15, CDH2, CDH22, CDH3, CDH5, CDH6, CDHR5, CDNF, CDON, CEACAM1, CEACAM16, CEACAM21, CEACAM6, CELA2A, CELA3A, CELSR2, CEND1, CEP170, CES1, CETN3, CFB, CFC1, CFD, CFH, CFHR2, CFHR4, CFHR5, CFI, CFP, CGA, CGREF1, CHAD, CHCHD10, CHCHD6, CHGA, CHGB, CHI3L1, CHIT1, CHL1, CHRDL1, CHRDL2, CIAPIN1, CILP, CKAP4, CKB, CLEC11A, CLEC14A, CLEC1A, CLEC3B, CLEC4M, CLEC5A, CLEC7A, CLGN, CLMP, CLPS, CLSTN1, CLSTN2, CLSTN3, CLU, CLUL1, CNDP1, CNP, CNPY4, CNTN1, CNTN2, CNTN3, CNTN4, CNTN5, CNTNAP2, CNTNAP4, COCH, COL15A1, COL18A1, COL1A1, COL28A1, COL2A1, COL3A1, COL4A1, COL5A1, COL6A3, COLEC12, COMP, COQ7, CPA1, CPA2, CPA4, CPB1, CPB2, CPE, CPLX2, CPM, CPPED1, CPQ, CPVL, CPXM1, CPXM2, CR1, CR2, CREG1, CRELD1, CRELD2, CRH, CRHBP, CRIM1, CRIP2, CRISP2, CRISP3, CRKL, CRLF1, CRTAC1, CRYBB1, CRYGD, CRYZL1, CSF1, CSF1R, CSF2RA, CSPG4, CSPG5, CST1, CST3, CST5, CST6, CST7, CSTB, CTBS, CTHRC1, CTRB1, CTRC, CTSB, CTSC, CTSD, CTSE, CTSF, CTSH, CTSL, CTSO, CTSS, CTSV, CTSZ, CX3CL1, CXADR, CXCL1, CXCL10, CXCL11, CXCL16, CXCL17, CXCL3, CXCL5, CXCL8, CXCL9, CYB5R2, CYTL1, DAG1, DBH, DBI, DBNL, DCBLD2, DCC, DCN, DCTD, DCTPP1, DDAH1, DDC, DDR1, DDT, DFFA, DIPK2B, DKK1, DKK3, DKK4, DKKL1, DLG4, DLK1, DLL1, DMD, DMP1, DNAJA2, DNAJA4, DNAJB14, DNAJB2, DNAJB6, DNAJC6, DNER, DNM1, DNM3, DNMBP, DNPEP, DNPH1, DPP10, DPP4, DPP6, DPP7, DPT, DRAXIN, DSC2, DSCAM, DSG2, DSG3, DTD1, DTNB, DTX3, DUT, ECM1, EDA2R, EDAR, EDIL3, EDN1, EDNRB, EFCAB14, EFEMP1, EFHD1, EFNA1, EFNA4, EFNB2, EGF, EGFL7, EGFLAM, EGFR, EGLN1, EHBP1, EIF4EBP1, ELAVL4, ELN, ENDOU, ENG, ENO1, ENO2, ENPP2, ENPP5, ENPP6, ENPP7, ENTPD2, ENTPD6, EPCAM, EPHA1, EPHA10, EPHA2, EPHA4, EPHB4, EPHB6, EPS8L2, ERBB2, ERBB3, ERBB4, ERMAP, ERP44, ESAM, ESM1, EZR, F10, F11, F11R, F12, F13B, F2, F2R, F3, FABP1, FABP2, FABP3, FABP4, FABP5, FAM171B, FAM20A, FAM3B, FAM3C, FAM3D, FAP, FAS, FASLG, FBLN2, FCAR, FCER2, FCGR2A, FCGR3B, FCN2, FETUB, FGA, FGF12, FGF19, FGF23, FGF5, FGFBP2, FGFBP3, FGFR2, FGFR4, FGL1, FIS1, FKBP4, FKBP5, FLRT2, FLT1, FLT3, FLT3LG, FLT4, FN1, FOLR1, FOLR2, FOLR3, FRZB, FSHB, FST, FSTL1, FSTL3, FUCA1, FUOM, FURIN, FUT1, FUT8, FXN, GABARAP, GAD1, GAL, GALNT10, GALNT2, GALNT5, GALNT7, GAPDH, GAS6, GBP1, GC, GCHFR, GCNT1, GDF15, GFAP, GFER, GFRA1, GFRA2, GFRA3, GGACT, GGCT, GGH, GGT1, GGT5, GH1, GHRL, GLA, GLB1, GLO1, GLOD4, GLRX, GM2A, GMPR2, GNAS, GNLY, GNPDA2, GOLM2, GOT1, GP1BA, GPC1, GPC5, GPHA2, GPI, GPIHBP1, GPNMB, GPR158, GPR37, GRHPR, GRIK2, GRN, GRP, GSN, GSR, GSTA1, GSTP1, GSTT2B, GUCA2A, GUSB, GZMA, GZMB, HARS1, HAVCR2, HBEGF, HEG1, HEPH, HGF, HGFAC, HIP1R, HLA-DRA, HLA-E, HMCN2, HMOX1, HMOX2, HNMT, HRC, HRG, HS6ST1, HS6ST2, HSPA1A, HSPA2, HSPB1, HSPB6, HSPG2, HTRA2, HYAL1, HYOU1, ICAM1, ICAM2, ICAM3, ICAM5, ICOSLG, IDS, IDUA, IFI30, IFNAR1, IFNGR1, IFNGR2, IFNLR1, IFNW1, IGDCC4, IGF1R, IGF2R, IGFBP1, IGFBP2, IGFBP3, IGFBP4, IGFBP6, IGFBP7, IGFBPL1, IGLON5, IGSF21, IGSF3, IGSF8, IL10RB, IL12B, IL13RA1, IL15, IL17D, IL17RA, IL17RB, IL18, IL18BP, IL18R1, IL19, IL1R1, IL1R2, IL1RAP, IL1RN, IL22, IL2RA, IL34, IL36R, IL4R, IL5RA, IL6, IL6R, IL6ST, IL7R, IMMT, IMPA1, INHBB, INPP1, ISLR2, ISM2, ITGA5, ITGAM, ITGB1, ITGB2, ITGB5, ITGBL1, ITIH1, ITIH4, ITIH5, ITM2A, JAM2, JAM3, KAZALD1, KCNC4, KDR, KHK, KIAA0319, KIRREL2, KIT, KITLG, KLK1, KLK10, KLK11, KLK13, KLK15, KLK4, KLK6, KLK7, KLK8, KLKB1, KLRB1, KLRD1, KRT18, KYAT1, KYNU, L1CAM, L3HYPDH, LACTB2, LAIR1, LAIR2, LAMA4, LAMB1, LAMP1, LAMP2, LAYN, LBR, LCAT, LCN2, LCP1, LDLR, LECT2, LEFTY2, LEPR, LGALS1, LGALS3, LGALS3BP, LGALS4, LGALS8, LGALS9, LGMN, LHPP, LIF, LIFR, LILRA2, LILRA3, LILRA5, LILRA6, LILRB1, LILRB2, LILRB4, LILRB5, LMOD1, LOC102724023, LPA, LPL, LPO, LRFN2, LRG1, LRIG1, LRP1, LRP11, LRPAP1, LRRN1, LRTM2, LTA, LTBP2, LTBP3, LTBR, LUZP2, LY6D, LY75, LY9, LYPD3, LYVE1, LYZL2, M6PR, MAG, MAMDC2, MAN1A2, MAN2B2, MANEAL, MANF, MANSC1, MAP2K1, MAPT, MARCO, MARS1, MATN2, MATN3, MB, MBL2, MCAM, MCFD2, MDGA1, MDH1, MDK, MEGF10, MEGF11, MEGF9, MELTF, MEPE, MERTK, MESD, MET, METAP2, MFAP4, MFGE8, MIA, MIF, MILR1, MITD1, MME, MMP1, MMP10, MMP12, MMP3, MMP7, MMP8, MNDA, MOCS2, MOG, MRC1, MSLN, MSMB, MSR1, MSRA, MST1, MSTN, MXRA8, MYDGF, MYH9, MYL3, MYOC, MYOM3, MZB1, NAAA, NADK, NAGPA, NBL1, NCAM1, NCAM2, NCAN, NCR3LG1, NCS1, NDRG1, NDST1, NECTIN1, NECTIN2, NECTIN4, NEFL, NELL1, NELL2, NENF, NEO1, NFASC, NGFR, NHLRC3, NID1, NID2, NIT2, NLGN1, NME3, NOMO1, NOS1, NOTCH1, NOTCH2, NOTCH3, NPC2, NPDC1, NPPC, NPTN, NPTX1, NPTX2, NPTXR, NPY, NRCAM, NRGN, NRP1, NRP2, NRXN3, NSFL1C, NT5C, NT5E, NTRK2, NTRK3, NUCB2, NUDC, NUDT5, NXPH1, NXPH3, OBP2B, OCLN, OGFR, OGN, OLR1, OMD, OMG, OMP, ORM1, OSCAR, OSMR, OXT, P4HB, PAG1, PALM, PALM2AKAP2, PAM, PAMR1, PARK7, PAXX, PBXIP1, PCBD1, PCDH1, PCDH17, PCDH7, PCDH9, PCDHB15, PCOLCE, PCSK9, PDCD5, PDCD6, PDGFA, PDGFRA, PDGFRB, PDIA3, PDIA4, PDLIM7, PEAR1, PEBP1, PECAM1, PENK, PEPD, PGA4, PGF, PGLYRP1, PGLYRP2, PHOSPHO1, PHYKPL, PI16, PI3, PIGR, PIK3IP1, PILRA, PILRB, PKD1, PLA2G15, PLA2G1B, PLA2G7, PLAT, PLAU, PLAUR, PLG, PLIN3, PLPBP, PLSCR3, PLTP, PLXDC1, PLXDC2, PLXNA4, PLXNB2, PLXNB3, PMCH, PNLIP, PNLIPRP2, PODXL2, POLR2F, POMC, PON1, PON3, POSTN, PPBP, PPCDC, PPIB, PPP1R2, PPP3R1, PRAP1, PRCP, PRDX1, PRELP, PRG2, PRG3, PRKAR2A, PRL, PRND, PROC, PROS1, PRRT3, PRSS2, PRSS27, PRSS53, PRSS8, PRTG, PRTN3, PSAP, PSME1, PTGDS, PTGR1, PTH1R, PTN, PTP4A3, PTPRB, PTPRC, PTPRF, PTPRH, PTPRK, PTPRN2, PTPRR, PTPRS, PTPRZ1, PTS, PVALB, PVR, PYDC1, QDPR, QPCT, QSOX1, RARRES2, RBFOX3, RBKS, RBP1, REG1A, REG1B, REG3A, REG4, RELT, REN, RET, RETN, RGMA, RGMB, RIDA, RLN2, RNASE1, RNASE10, RNASE3, RNASE4, RNASE6, RNASET2, RNF149, RNF5, ROBO1, ROBO2, ROR1, RSPO1, RSPO3, RTBDN, RTN4R, RWDD1, S100A11, S100A13, S100A4, SAA4, SBSN, SCAMP3, SCARA5, SCARB2, SCARF1, SCARF2, SCG2, SCG3, SCGB1A1, SCGB3A2, SCLY, SCN2A, SCN2B, SCN4B, SCPEP1, SCRG1, SDC1, SDC4, SDK2, SEL1L, SELENOP, SELL, SELP, SELPLG, SEMA3F, SEMA3G, SEMA4C, SEMA4D, SEMA6C, SEMA7A, SEPTIN8, SERPINA1, SERPINA11, SERPINA12, SERPINA3, SERPINA4, SERPINA5, SERPINA6, SERPINA7, SERPINA9, SERPINB1, SERPINB6, SERPINB8, SERPINB9, SERPINC1, SERPIND1, SERPINE1, SERPINE2, SERPINF1, SERPINF2, SERPING1, SERPINI1, SERPINI2, SEZ6, SEZ6L, SEZ6L2, SFRP1, SFRP4, SFTPD, SGSH, SHBG, SHISA5, SHMT1, SIAE, SIGLEC1, SIGLEC10, SIGLEC5, SIGLEC6, SIGLEC7, SIGLEC8, SIGLEC9, SIRPA, SIRPB1, SIRT2, SLC16A1, SLITRK1, SLITRK2, SLITRK6, SLURP1, SMOC1, SMOC2, SMPD1, SMPDL3A, SMTN, SNAP23, SNAP25, SNAP29, SNCG, SNX9, SOD1, SOD2, SOD3, SORCS2, SORD, SORT1, SOST, SPARC, SPARCL1, SPART, SPINK1, SPINK2, SPINK6, SPINT1, SPINT2, SPOCK1, SPON1, SPON2, SPP1, SPRY2, SRPX, SSC5D, ST13, ST3GAL1, ST6GAL1, ST8SIA1, STAB2, STAMBP, STC1, STC2, STX1B, STX8, SUMF2, SUOX, SUSD2, SUSD4, SUSD5, SV2A, SYT1, TACSTD2, TAFA5, TALDO1, TAX1BP1, TBCA, TCN1, TCN2, TCTN3, TEK, TF, TFF1, TFF2, TFF3, TFPI, TFPI2, TFRC, TGFA, TGFB1, TGFB2, TGFBI, TGFBR1, TGFBR2, TGFBR3, TGM2, TGOLN2, THBD, THBS2, THBS4, THOP1, THY1, TIE1, TIMD4, TIMP1, TIMP2, TIMP3, TIMP4, TINAGL1, TLR1, TLR3, TMEM106A, TMEM132A, TMEM25, TMPRSS5, TMSB10, TNC, TNFRSF10A, TNFRSF10B, TNFRSF10C, TNFRSF11A, TNFRSF11B, TNFRSF12A, TNFRSF13B, TNFRSF13C, TNFRSF14, TNFRSF17, TNFRSF19, TNFRSF1A, TNFRSF1B, TNFRSF21, TNFRSF4, TNFRSF6B, TNFRSF8, TNFRSF9, TNFSF10, TNFSF12, TNFSF13, TNFSF13B, TNFSF14, TNFSF8, TNFSF9, TNN, TNR, TNXB, TOMM20, TP53I3, TPK1, TPP1, TPSAB1, TREH, TREM2, TREML2, TRIAP1, TSPAN8, TTR, TWF2, TXLNA, TXN, TXNDC15, TXNDC5, TXNRD1, TYMP, TYRO3, ULBP2, UMOD, UNC5D, UROD, VASN, VCAM1, VCAN, VEGFA, VEGFB, VEGFC, VEGFD, VGF, VIT, VNN1, VNN2, VSIG4, VSIR, VSNL1, VSTM2B, VTA1, VTI1A, VWA1, VWC2, VWC2L, VWF, WARS1, WFDC1, WFDC12, WFDC2, WFIKKN1, WFIKKN2, WIF1, WWP2, XCL1, XG, XPNPEP2, YAP1, YWHAQ, ZP3

Column: 41593_2024_1737_MOESM3_ESM.xlsx-ST2_Fig2d-Supplementary_Table_2_Summary_statistics_of_protein_differential_abundance_in_the_BioFINDER-1_validation_cohort_between_A-_and_A_participants
Genes (161): ABHD14B, ADA, ADAM15, ADGRB3, ALCAM, APP, AXL, BCAN, BST2, CCL15, CCL16, CCL19, CCL23, CCL24, CCL3, CCL4, CD163, CD200, CD244, CD302, CD33, CD38, CD40, CD5, CD93, CDCP1, CDH15, CDH3, CDH5, CDH6, CHI3L1, CHIT1, CLSTN1, CNTN1, CNTN5, COL1A1, CPA1, CPA2, CPB1, CPM, CRIP2, CST5, CSTB, CTSC, CTSD, CTSS, CTSZ, CX3CL1, CXCL1, CXCL10, CXCL11, CXCL16, CXCL5, CXCL9, DDR1, DNER, DRAXIN, DSG3, EDA2R, EFNA4, EGFR, EPHA10, EPHB4, EPHB6, EZR, FABP4, FAS, FCAR, FGFR2, FKBP5, FLRT2, FUT8, GGT5, GPNMB, GRN, GSTP1, GZMA, HGF, HMOX2, IFI30, IL15, IL18, IL6, IMPA1, ISLR2, ITGB2, KIRREL2, KLK6, KYNU, LAYN, LEPR, LIF, LTBP3, LTBR, MANF, MAPT, MATN3, MB, MDGA1, MEPE, MSR1, NAAA, NBL1, NCAN, NDRG1, NEFL, NRP2, NTRK2, NTRK3, NXPH1, PCSK9, PGLYRP1, PHOSPHO1, PI3, PILRA, PLXNB3, PON3, PPP3R1, PRTG, PRTN3, PSME1, PTS, PVR, RARRES2, RBKS, RETN, RGMA, RGMB, ROBO2, RSPO1, SCARA5, SCARB2, SCARF2, SCGB3A2, SELP, SFRP1, SIGLEC1, SIRT2, SMOC1, SMOC2, SMPD1, SNCG, SPOCK1, SPON1, STAMBP, TFF3, TFPI, TIMP4, TMPRSS5, TNFRSF10C, TNFRSF12A, TNFRSF13C, TNFRSF14, TNFRSF21, TNFRSF9, TNFSF13B, TNFSF14, VEGFA, VWC2, WFIKKN1, WWP2

Column: 41593_2024_1737_MOESM3_ESM.xlsx-ST3_Fig2e-Supplementary_Table_3_Summary_statistics_of_protein_differential_abundance_in_ADNI_validation_cohort_between_A-_and_A_participants
Genes (1064): A1BG, ABHD14B, ABL1, ACAN, ACE, ACHE, ACP5, ACP6, ACVRL1, ACY1, ACY3, ACYP1, ADA2, ADAM12, ADAM22, ADAM23, ADAM8, ADAM9, ADAMTS13, ADAMTS15, ADAMTS4, ADAMTSL2, ADGRB3, ADGRD1, ADGRE2, ADGRE5, ADGRF5, ADGRG1, ADGRG2, ADIPOQ, ADM, AFM, AGER, AGRN, AGRP, AGT, AHCY, AHSG, ALCAM, ALDH1A1, AMY1A, AMY2A, AMY2B, ANG, ANGPT1, ANGPT2, ANGPTL3, ANGPTL4, ANGPTL7, ANPEP, ANXA2, ANXA4, AOC3, APCS, APEX1, APLP1, APOA1, APOA4, APOC1, APOD, APOE, APOF, APOH, APOL1, APOM, APP, AREG, ARSA, ARSB, ART3, ASAH1, ASAH2, ASGR2, ASRGL1, ATOX1, ATP5IF1, ATRN, ATXN3, B2M, B4GALT1, BCAM, BCAN, BCHE, BCL2, BGLAP, BGN, BLMH, BLVRB, BMP4, BMP6, BMPER, BNIP3L, BOC, BPIFB1, BRSK2, BSG, BST1, BST2, BTC, BTD, BTN2A1, BTN3A2, C1QL2, C1QTNF1, C1QTNF5, C1QTNF9, C1R, C1RL, C1S, C1orf56, C2, C3, C4BPB, C5, C7, C9, CA1, CA11, CA12, CA2, CA3, CA4, CA9, CACYBP, CALB1, CALB2, CALCB, CALY, CANT1, CAPG, CAPS, CASP3, CBLIF, CBLN4, CCDC80, CCL14, CCL15, CCL16, CCL17, CCL18, CCL19, CCL2, CCL21, CCL22, CCL23, CCL24, CCL3, CCL8, CCN1, CCN2, CCN3, CCN4, CCN5, CD109, CD14, CD163, CD164L2, CD177, CD200, CD209, CD22, CD244, CD248, CD27, CD274, CD300A, CD300C, CD300E, CD300LF, CD300LG, CD33, CD38, CD46, CD48, CD55, CD58, CD59, CD5L, CD69, CD74, CD79B, CD80, CD83, CD84, CD86, CD8A, CD93, CD99L2, CDCP1, CDH1, CDH2, CDH6, CDHR5, CDNF, CDON, CEACAM16, CEACAM21, CELA2A, CES1, CETN3, CFB, CFC1, CFD, CFH, CFHR2, CFHR4, CFHR5, CFI, CFP, CGA, CGREF1, CHAD, CHCHD10, CHGA, CHGB, CHI3L1, CHIT1, CHL1, CHRDL1, CHRDL2, CILP, CKAP4, CKB, CKMT1A, CLEC1A, CLEC3B, CLEC4M, CLEC7A, CLPS, CLSTN1, CLSTN2, CLSTN3, CLU, CLUL1, CNDP1, CNP, CNPY4, CNTN1, CNTN2, CNTN3, CNTN4, CNTN5, CNTNAP2, COCH, COL15A1, COL18A1, COL28A1, COL2A1, COL3A1, COL5A1, COL6A3, COLEC12, COMP, COQ7, CPA1, CPA2, CPB1, CPB2, CPE, CPLX2, CPM, CPPED1, CPQ, CPVL, CPXM1, CR1, CR2, CREG1, CRELD1, CRH, CRHBP, CRIM1, CRIP2, CRISP2, CRISP3, CRKL, CRLF1, CRTAC1, CRYBB1, CRYGD, CRYZL1, CSF1, CSF1R, CSF2RA, CSPG4, CST3, CST5, CST6, CST7, CSTB, CTHRC1, CTRB1, CTRC, CTSB, CTSC, CTSD, CTSE, CTSF, CTSH, CTSO, CTSS, CTSV, CTSZ, CX3CL1, CXADR, CXCL11, CXCL16, CXCL17, CXCL3, CXCL5, CXCL8, CXCL9, CYB5R2, DAG1, DBI, DBNL, DCC, DCN, DCTD, DCTPP1, DDAH1, DDC, DDR1, DDT, DFFA, DKK1, DKK3, DKK4, DKKL1, DLG4, DLK1, DLL1, DNAJA2, DNAJA4, DNAJB2, DNAJB6, DNM1, DNPEP, DNPH1, DPP10, DPP4, DPP6, DPP7, DPT, DRAXIN, DSC2, DSCAM, DSG2, DSG3, DTD1, DUT, ECM1, EDA2R, EDAR, EDIL3, EDN1, EFEMP1, EFHD1, EFNA1, EFNA4, EGFLAM, EGFR, EGLN1, EHBP1, EIF4EBP1, ENDOU, ENG, ENO1, ENO2, ENPP2, ENPP5, ENPP6, ENPP7, ENTPD2, ENTPD6, EPHA1, EPHA10, EPHA2, EPHA4, EPHB4, EPHB6, EPS8L2, ERBB2, ERBB3, ERBB4, ERMAP, ERP44, ESAM, ESM1, EZR, F10, F11, F11R, F13B, F2, F3, FABP1, FABP2, FABP3, FABP4, FABP5, FAM20A, FAM3B, FAM3C, FAM3D, FAP, FAS, FASLG, FCAR, FCER2, FCGR3B, FCN2, FETUB, FGF12, FGF19, FGF23, FGF5, FGFBP3, FGFR2, FGFR4, FGL1, FIS1, FKBP4, FKBP5, FLRT2, FLT1, FLT3, FLT3LG, FLT4, FOLR1, FOLR2, FOLR3, FRZB, FSHB, FST, FSTL1, FSTL3, FUCA1, FURIN, FUT3, FUT8, FXN, GABARAP, GAD1, GAL, GALNT10, GALNT2, GAS6, GBP1, GC, GCHFR, GCNT1, GDF15, GFAP, GFER, GFRA1, GFRA2, GFRA3, GGCT, GGH, GGT5, GH1, GHRL, GLA, GLO1, GLRX, GM2A, GMPR2, GNAS, GNLY, GOLM2, GP1BA, GPC1, GPC5, GPHA2, GPI, GPNMB, GPR37, GRHPR, GRIK2, GRN, GRP, GSN, GSR, GSTA1, GSTP1, GSTT2B, GUSB, GZMA, GZMB, HARS1, HAVCR2, HBEGF, HEPH, HGF, HGFAC, HIP1R, HMOX1, HMOX2, HNMT, HRC, HRG, HS6ST1, HS6ST2, HSPA1A, HSPA2, HSPB1, HSPB6, HSPG2, HTRA2, HYAL1, HYOU1, ICAM1, ICAM2, ICAM3, ICAM5, ICOSLG, IDS, IDUA, IFNAR1, IFNGR1, IFNGR2, IFNLR1, IFNW1, IGDCC4, IGF1R, IGF2R, IGFBP1, IGFBP2, IGFBP3, IGFBP4, IGFBP6, IGFBP7, IGFBPL1, IGLON5, IGSF3, IGSF8, IL10RB, IL12B, IL13RA1, IL15, IL17D, IL17RA, IL17RB, IL18, IL18BP, IL18R1, IL19, IL1R1, IL1R2, IL1RAP, IL22, IL2RA, IL34, IL36R, IL4R, IL5RA, IL6, IL6R, IL6ST, IL7R, IMPA1, INHBB, ISLR2, ITGA5, ITGAM, ITGB2, ITGB5, ITIH1, ITIH4, ITIH5, ITM2A, JAM2, JAM3, KAZALD1, KDR, KHK, KIRREL2, KIT, KITLG, KLK10, KLK11, KLK13, KLK15, KLK4, KLK6, KLK8, KLKB1, KLRB1, KRT18, KYAT1, KYNU, L1CAM, L3HYPDH, LACTB2, LAIR1, LAIR2, LAMA4, LAMP1, LAYN, LCAT, LCN2, LCP1, LDLR, LECT2, LEFTY2, LEPR, LGALS1, LGALS3, LGALS4, LGALS7, LGALS8, LGALS9, LGMN, LIF, LIFR, LILRA2, LILRA3, LILRA5, LILRA6, LILRB1, LILRB2, LILRB4, LILRB5, LMOD1, LPL, LPO, LRFN2, LRIG1, LRP1, LRP11, LRPAP1, LRTM2, LTA, LY6D, LY75, LY9, LYPD3, LYZL2, MAG, MAMDC2, MAN1A2, MAN2B2, MANF, MANSC1, MAP2K1, MAPT, MARCO, MARS1, MATN2, MATN3, MB, MBL2, MCAM, MDGA1, MDH1, MDK, MEGF10, MEPE, MERTK, MESD, MET, METAP2, MFGE8, MIA, MICB, MIF, MILR1, MITD1, MME, MMP1, MMP10, MMP12, MMP3, MMP7, MMP8, MNDA, MOG, MRC1, MSLN, MSMB, MSRA, MST1, MSTN, MYDGF, MYL3, MYOC, MYOM3, MZB1, NAAA, NADK, NAGPA, NBL1, NCAM1, NCAM2, NCAN, NCR3LG1, NDRG1, NDST1, NECTIN2, NECTIN4, NEFL, NELL1, NELL2, NENF, NEO1, NFASC, NHLRC3, NID2, NIT2, NLGN1, NOTCH1, NOTCH2, NOTCH3, NPPC, NPTN, NPTX1, NPTX2, NPTXR, NPY, NRCAM, NRGN, NRP1, NRP2, NSFL1C, NT5C, NT5E, NTRK2, NTRK3, NUCB2, NUDT5, NXPH1, NXPH3, OBP2B, OCLN, OGFR, OGN, OLR1, OMD, OMG, OMP, OSCAR, OSMR, OXT, P4HB, PALM, PAM, PARK7, PCBD1, PCDH1, PCDH17, PCDH9, PCOLCE, PCSK9, PDCD5, PDCD6, PDGFA, PDGFRA, PDGFRB, PDIA3, PDIA4, PEBP1, PECAM1, PENK, PGA4, PGF, PGLYRP1, PGLYRP2, PHOSPHO1, PI3, PIGR, PIK3IP1, PILRA, PLA2G1B, PLA2G7, PLAT, PLAU, PLAUR, PLIN3, PLPBP, PLSCR3, PLTP, PLXDC1, PLXNA4, PLXNB2, PLXNB3, PNLIP, PNLIPRP2, PODXL2, POLR2F, POMC, PON1, POSTN, PPCDC, PPIB, PPP1R2, PPP3R1, PRCP, PRDX1, PRG2, PRG3, PRKAR2A, PRL, PRND, PROC, PROS1, PRSS2, PRSS27, PRSS8, PRTG, PRTN3, PSAP, PSME1, PTGDS, PTGR1, PTH1R, PTN, PTP4A3, PTPRH, PTPRR, PTPRS, PTS, PVR, PYDC1, QDPR, QPCT, QSOX1, RARRES2, RBKS, RBP1, REG1A, REG1B, REG3A, REG4, RELT, REN, RET, RETN, RGMA, RGMB, RNASE1, RNASE10, RNASE3, RNASE4, RNASE6, RNASET2, RNF149, ROBO1, ROBO2, ROR1, RSPO1, RSPO3, RTN4R, RWDD1, S100A11, S100A13, S100A4, SAA4, SBSN, SCARA5, SCARB2, SCARF1, SCG3, SCLY, SCN2B, SCN4B, SCPEP1, SELL, SELP, SELPLG, SEMA3G, SEMA4C, SEMA4D, SEMA6C, SEMA7A, SERPINA1, SERPINA11, SERPINA12, SERPINA3, SERPINA4, SERPINA6, SERPINA7, SERPINA9, SERPINB1, SERPINB8, SERPINB9, SERPINC1, SERPIND1, SERPINE1, SERPINE2, SERPINF1, SERPINF2, SERPING1, SERPINI2, SEZ6L, SEZ6L2, SFRP1, SFRP4, SFTPD, SGSH, SHBG, SHMT1, SIAE, SIGLEC1, SIGLEC5, SIGLEC7, SIGLEC8, SIGLEC9, SIRPA, SIRPB1, SIRT2, SLITRK1, SLITRK2, SLITRK6, SMOC1, SMOC2, SMPD1, SMPDL3A, SMTN, SNAP23, SNAP25, SNAP29, SNCG, SOD1, SOD2, SOD3, SORCS2, SORD, SORT1, SOST, SPACA5, SPARC, SPARCL1, SPART, SPINK1, SPINK2, SPINK6, SPINT1, SPINT2, SPOCK1, SPON1, SPON2, SPP1, ST13, ST3GAL1, ST6GAL1, ST8SIA1, STAB2, STAMBP, STC1, STC2, STX1B, STX8, SUMF2, SUOX, SV2A, SYT1, TACSTD2, TAFA5, TAX1BP1, TBCA, TCN1, TEK, TF, TFF1, TFF2, TFF3, TFPI, TFPI2, TGFB1, TGFB2, TGFBI, TGFBR1, TGFBR2, TGFBR3, TGM2, THBS2, THBS4, THOP1, THY1, TIE1, TIMD4, TIMP1, TIMP2, TIMP3, TIMP4, TINAGL1, TLR3, TMEM106A, TMEM132A, TMEM25, TMPRSS5, TNC, TNFRSF10A, TNFRSF10B, TNFRSF11A, TNFRSF11B, TNFRSF12A, TNFRSF13B, TNFRSF13C, TNFRSF14, TNFRSF17, TNFRSF19, TNFRSF1A, TNFRSF1B, TNFRSF21, TNFRSF4, TNFRSF6B, TNFRSF8, TNFRSF9, TNFSF10, TNFSF12, TNFSF13B, TNFSF14, TNFSF8, TNFSF9, TNR, TNXB, TOMM20, TP53I3, TPK1, TPP1, TPSAB1, TREM2, TREML2, TRIAP1, TWF2, TXLNA, TXN, TXNDC5, TXNRD1, TYMP, TYRO3, ULBP2, UMOD, UNC5D, UROD, VASN, VCAM1, VCAN, VEGFA, VEGFB, VEGFC, VEGFD, VIT, VNN2, VSIG4, VSNL1, VTA1, VTI1A, VWA1, VWC2, VWC2L, VWF, WFDC1, WFDC2, WFIKKN1, WFIKKN2, WIF1, WWP2, XCL1, XG, YAP1, YWHAQ

Column: 41593_2024_1737_MOESM3_ESM.xlsx-ST3_Fig2e-Unnamed_1
Genes (1093): A1BG, ABHD14B, ABL1, ACAN, ACE, ACHE, ACP5, ACP6, ACVRL1, ACY1, ACY3, ACYP1, ADA2, ADAM12, ADAM15, ADAM22, ADAM23, ADAM8, ADAM9, ADAMTS13, ADAMTS15, ADAMTS4, ADAMTSL2, ADGRB3, ADGRD1, ADGRE2, ADGRE5, ADGRF5, ADGRG1, ADGRG2, ADIPOQ, ADM, AFM, AGER, AGRN, AGRP, AGT, AHCY, AHSG, ALCAM, ALDH1A1, AMY1A, AMY2A, AMY2B, ANG, ANGPT1, ANGPT2, ANGPTL1, ANGPTL3, ANGPTL4, ANGPTL7, ANPEP, ANXA2, ANXA4, AOC3, APCS, APEX1, APLP1, APOA1, APOA4, APOC1, APOD, APOE, APOF, APOH, APOL1, APOM, APP, AREG, ARSA, ARSB, ART3, ASAH1, ASAH2, ASGR2, ASRGL1, ATOX1, ATP5IF1, ATRN, ATXN3, B2M, B4GALT1, BAMBI, BCAM, BCAN, BCHE, BCL2, BGLAP, BGN, BLMH, BLVRB, BMP4, BMP6, BMPER, BNIP3L, BOC, BPIFB1, BRSK2, BSG, BST1, BST2, BTC, BTD, BTN2A1, BTN3A2, C1QA, C1QL2, C1QTNF1, C1QTNF5, C1QTNF9, C1R, C1RL, C1S, C1orf56, C2, C3, C4BPB, C5, C7, C9, CA1, CA11, CA12, CA2, CA3, CA4, CA9, CACYBP, CALB1, CALB2, CALCB, CALY, CANT1, CAPG, CAPS, CASP3, CBLIF, CBLN4, CCDC80, CCL14, CCL15, CCL16, CCL17, CCL18, CCL19, CCL2, CCL21, CCL22, CCL23, CCL24, CCL3, CCL8, CCN1, CCN2, CCN3, CCN4, CCN5, CD109, CD14, CD163, CD164L2, CD177, CD200, CD209, CD22, CD244, CD248, CD27, CD274, CD300A, CD300C, CD300E, CD300LF, CD300LG, CD33, CD38, CD46, CD48, CD5, CD55, CD58, CD59, CD5L, CD69, CD74, CD79B, CD80, CD83, CD84, CD86, CD8A, CD93, CD99L2, CDCP1, CDH1, CDH15, CDH2, CDH6, CDHR5, CDNF, CDON, CEACAM16, CEACAM21, CELA2A, CES1, CETN3, CFB, CFC1, CFD, CFH, CFHR2, CFHR4, CFHR5, CFI, CFP, CGA, CGREF1, CHAD, CHCHD10, CHGA, CHGB, CHI3L1, CHIT1, CHL1, CHRDL1, CHRDL2, CILP, CKAP4, CKB, CKMT1A, CLEC11A, CLEC1A, CLEC3B, CLEC4M, CLEC7A, CLMP, CLPS, CLSTN1, CLSTN2, CLSTN3, CLU, CLUL1, CNDP1, CNP, CNPY4, CNTN1, CNTN2, CNTN3, CNTN4, CNTN5, CNTNAP2, COCH, COL15A1, COL18A1, COL1A1, COL28A1, COL2A1, COL3A1, COL5A1, COL6A3, COLEC12, COMP, COQ7, CPA1, CPA2, CPB1, CPB2, CPE, CPLX2, CPM, CPPED1, CPQ, CPVL, CPXM1, CR1, CR2, CREG1, CRELD1, CRH, CRHBP, CRIM1, CRIP2, CRISP2, CRISP3, CRKL, CRLF1, CRTAC1, CRYBB1, CRYGD, CRYZL1, CSF1, CSF1R, CSF2RA, CSPG4, CST3, CST5, CST6, CST7, CSTB, CTHRC1, CTRB1, CTRC, CTSB, CTSC, CTSD, CTSE, CTSF, CTSH, CTSO, CTSS, CTSV, CTSZ, CX3CL1, CXADR, CXCL11, CXCL16, CXCL17, CXCL3, CXCL5, CXCL8, CXCL9, CYB5R2, DAG1, DBI, DBNL, DCC, DCN, DCTD, DCTPP1, DDAH1, DDC, DDR1, DDT, DFFA, DKK1, DKK3, DKK4, DKKL1, DLG4, DLK1, DLL1, DNAJA2, DNAJA4, DNAJB14, DNAJB2, DNAJB6, DNER, DNM1, DNPEP, DNPH1, DPP10, DPP4, DPP6, DPP7, DPT, DRAXIN, DSC2, DSCAM, DSG2, DSG3, DTD1, DUT, ECM1, EDA2R, EDAR, EDIL3, EDN1, EFCAB14, EFEMP1, EFHD1, EFNA1, EFNA4, EFNB2, EGF, EGFLAM, EGFR, EGLN1, EHBP1, EIF4EBP1, ENDOU, ENG, ENO1, ENO2, ENPP2, ENPP5, ENPP6, ENPP7, ENTPD2, ENTPD6, EPHA1, EPHA10, EPHA2, EPHA4, EPHB4, EPHB6, EPS8L2, ERBB2, ERBB3, ERBB4, ERMAP, ERP44, ESAM, ESM1, EZR, F10, F11, F11R, F13B, F2, F3, FABP1, FABP2, FABP3, FABP4, FABP5, FAM171B, FAM20A, FAM3B, FAM3C, FAM3D, FAP, FAS, FASLG, FCAR, FCER2, FCGR3B, FCN2, FETUB, FGF12, FGF19, FGF23, FGF5, FGFBP3, FGFR2, FGFR4, FGL1, FIS1, FKBP4, FKBP5, FLRT2, FLT1, FLT3, FLT3LG, FLT4, FN1, FOLR1, FOLR2, FOLR3, FRZB, FSHB, FST, FSTL1, FSTL3, FUCA1, FURIN, FUT3, FUT8, FXN, GABARAP, GAD1, GAL, GALNT10, GALNT2, GAS6, GBP1, GC, GCHFR, GCNT1, GDF15, GFAP, GFER, GFRA1, GFRA2, GFRA3, GGCT, GGH, GGT5, GH1, GHRL, GLA, GLO1, GLRX, GM2A, GMPR2, GNAS, GNLY, GOLM2, GP1BA, GPC1, GPC5, GPHA2, GPI, GPNMB, GPR37, GRHPR, GRIK2, GRN, GRP, GSN, GSR, GSTA1, GSTP1, GSTT2B, GUSB, GZMA, GZMB, HARS1, HAVCR2, HBEGF, HEPH, HGF, HGFAC, HIP1R, HMOX1, HMOX2, HNMT, HRC, HRG, HS6ST1, HS6ST2, HSPA1A, HSPA2, HSPB1, HSPB6, HSPG2, HTRA2, HYAL1, HYOU1, ICAM1, ICAM2, ICAM3, ICAM5, ICOSLG, IDS, IDUA, IFNAR1, IFNGR1, IFNGR2, IFNLR1, IFNW1, IGDCC4, IGF1R, IGF2R, IGFBP1, IGFBP2, IGFBP3, IGFBP4, IGFBP6, IGFBP7, IGFBPL1, IGLON5, IGSF3, IGSF8, IL10RB, IL12B, IL13RA1, IL15, IL17D, IL17RA, IL17RB, IL18, IL18BP, IL18R1, IL19, IL1R1, IL1R2, IL1RAP, IL22, IL2RA, IL34, IL36R, IL4R, IL5RA, IL6, IL6R, IL6ST, IL7R, IMPA1, INHBB, ISLR2, ITGA5, ITGAM, ITGB2, ITGB5, ITIH1, ITIH4, ITIH5, ITM2A, JAM2, JAM3, KAZALD1, KDR, KHK, KIRREL2, KIT, KITLG, KLK10, KLK11, KLK13, KLK15, KLK4, KLK6, KLK8, KLKB1, KLRB1, KRT18, KYAT1, KYNU, L1CAM, L3HYPDH, LACTB2, LAIR1, LAIR2, LAMA4, LAMP1, LAYN, LCAT, LCN2, LCP1, LDLR, LECT2, LEFTY2, LEPR, LGALS1, LGALS3, LGALS4, LGALS7, LGALS8, LGALS9, LGMN, LIF, LIFR, LILRA2, LILRA3, LILRA5, LILRA6, LILRB1, LILRB2, LILRB4, LILRB5, LMOD1, LPL, LPO, LRFN2, LRIG1, LRP1, LRP11, LRPAP1, LRRN1, LRTM2, LTA, LY6D, LY75, LY9, LYPD3, LYZL2, MAG, MAMDC2, MAN1A2, MAN2B2, MANF, MANSC1, MAP2K1, MAPT, MARCO, MARS1, MATN2, MATN3, MB, MBL2, MCAM, MDGA1, MDH1, MDK, MEGF10, MEPE, MERTK, MESD, MET, METAP2, MFGE8, MIA, MICB, MIF, MILR1, MITD1, MME, MMP1, MMP10, MMP12, MMP3, MMP7, MMP8, MNDA, MOG, MRC1, MSLN, MSMB, MSR1, MSRA, MST1, MSTN, MXRA8, MYDGF, MYL3, MYOC, MYOM3, MZB1, NAAA, NADK, NAGPA, NBL1, NCAM1, NCAM2, NCAN, NCR3LG1, NDRG1, NDST1, NECTIN1, NECTIN2, NECTIN4, NEFL, NELL1, NELL2, NENF, NEO1, NFASC, NHLRC3, NID2, NIT2, NLGN1, NOTCH1, NOTCH2, NOTCH3, NPPC, NPTN, NPTX1, NPTX2, NPTXR, NPY, NRCAM, NRGN, NRP1, NRP2, NSFL1C, NT5C, NT5E, NTRK2, NTRK3, NUCB2, NUDC, NUDT5, NXPH1, NXPH3, OBP2B, OCLN, OGFR, OGN, OLR1, OMD, OMG, OMP, OSCAR, OSMR, OXT, P4HB, PALM, PAM, PARK7, PCBD1, PCDH1, PCDH17, PCDH9, PCOLCE, PCSK9, PDCD5, PDCD6, PDGFA, PDGFRA, PDGFRB, PDIA3, PDIA4, PEAR1, PEBP1, PECAM1, PENK, PGA4, PGF, PGLYRP1, PGLYRP2, PHOSPHO1, PI3, PIGR, PIK3IP1, PILRA, PLA2G1B, PLA2G7, PLAT, PLAU, PLAUR, PLG, PLIN3, PLPBP, PLSCR3, PLTP, PLXDC1, PLXDC2, PLXNA4, PLXNB2, PLXNB3, PNLIP, PNLIPRP2, PODXL2, POLR2F, POMC, PON1, POSTN, PPCDC, PPIB, PPP1R2, PPP3R1, PRCP, PRDX1, PRG2, PRG3, PRKAR2A, PRL, PRND, PROC, PROS1, PRSS2, PRSS27, PRSS8, PRTG, PRTN3, PSAP, PSME1, PTGDS, PTGR1, PTH1R, PTN, PTP4A3, PTPRH, PTPRR, PTPRS, PTS, PVR, PYDC1, QDPR, QPCT, QSOX1, RARRES2, RBKS, RBP1, REG1A, REG1B, REG3A, REG4, RELT, REN, RET, RETN, RGMA, RGMB, RNASE1, RNASE10, RNASE3, RNASE4, RNASE6, RNASET2, RNF149, ROBO1, ROBO2, ROR1, RSPO1, RSPO3, RTN4R, RWDD1, S100A11, S100A13, S100A4, SAA4, SBSN, SCARA5, SCARB2, SCARF1, SCARF2, SCG3, SCLY, SCN2B, SCN4B, SCPEP1, SELL, SELP, SELPLG, SEMA3G, SEMA4C, SEMA4D, SEMA6C, SEMA7A, SERPINA1, SERPINA11, SERPINA12, SERPINA3, SERPINA4, SERPINA6, SERPINA7, SERPINA9, SERPINB1, SERPINB8, SERPINB9, SERPINC1, SERPIND1, SERPINE1, SERPINE2, SERPINF1, SERPINF2, SERPING1, SERPINI2, SEZ6L, SEZ6L2, SFRP1, SFRP4, SFTPD, SGSH, SHBG, SHMT1, SIAE, SIGLEC1, SIGLEC5, SIGLEC7, SIGLEC8, SIGLEC9, SIRPA, SIRPB1, SIRT2, SLITRK1, SLITRK2, SLITRK6, SMOC1, SMOC2, SMPD1, SMPDL3A, SMTN, SNAP23, SNAP25, SNAP29, SNCG, SOD1, SOD2, SOD3, SORCS2, SORD, SORT1, SOST, SPACA5, SPARC, SPARCL1, SPART, SPINK1, SPINK2, SPINK6, SPINT1, SPINT2, SPOCK1, SPON1, SPON2, SPP1, ST13, ST3GAL1, ST6GAL1, ST8SIA1, STAB2, STAMBP, STC1, STC2, STX1B, STX8, SUMF2, SUOX, SV2A, SYT1, TACSTD2, TAFA5, TAX1BP1, TBCA, TCN1, TCN2, TEK, TF, TFF1, TFF2, TFF3, TFPI, TFPI2, TFRC, TGFB1, TGFB2, TGFBI, TGFBR1, TGFBR2, TGFBR3, TGM2, THBS2, THBS4, THOP1, THY1, TIE1, TIMD4, TIMP1, TIMP2, TIMP3, TIMP4, TINAGL1, TLR1, TLR3, TMEM106A, TMEM132A, TMEM25, TMPRSS5, TNC, TNFRSF10A, TNFRSF10B, TNFRSF11A, TNFRSF11B, TNFRSF12A, TNFRSF13B, TNFRSF13C, TNFRSF14, TNFRSF17, TNFRSF19, TNFRSF1A, TNFRSF1B, TNFRSF21, TNFRSF4, TNFRSF6B, TNFRSF8, TNFRSF9, TNFSF10, TNFSF12, TNFSF13B, TNFSF14, TNFSF8, TNFSF9, TNR, TNXB, TOMM20, TP53I3, TPK1, TPP1, TPSAB1, TREM2, TREML2, TRIAP1, TWF2, TXLNA, TXN, TXNDC5, TXNRD1, TYMP, TYRO3, ULBP2, UMOD, UNC5D, UROD, VASN, VCAM1, VCAN, VEGFA, VEGFB, VEGFC, VEGFD, VIT, VNN2, VSIG4, VSIR, VSNL1, VTA1, VTI1A, VWA1, VWC2, VWC2L, VWF, WFDC1, WFDC2, WFIKKN1, WFIKKN2, WIF1, WWP2, XCL1, XG, YAP1, YWHAQ

Column: 41593_2024_1737_MOESM3_ESM.xlsx-ST4_EDFig1-Supplementary_Table_4_Summary_statistics_of_imaging_transcriptomics_using_BrainSmash
Genes (114): ABL1, ACHE, ADAMTS8, ADGRE5, APOE, ATP5IF1, BLMH, BSG, CA14, CBLN4, CC2D1A, CD46, CD55, CD99L2, CDH6, CEP170, CHI3L1, CHL1, CNP, CNTN3, CPLX2, CRH, CRKL, DDAH1, DDT, DLG4, DLL1, DNAJA2, DNAJC6, DNPH1, DTX3, EGLN1, ELAVL4, ENO1, ENO2, EPHA10, ESAM, F10, FABP3, FCER2, GFRA2, GFRA3, GGCT, GLO1, GLOD4, GPI, GSR, HGF, HMOX2, HSPA2, ICOSLG, ISLR2, ITGAM, ITGB2, ITM2A, LDLR, MANSC1, MAP2K1, MAPT, MDGA1, MDH1, MEGF9, MET, MIF, MRC1, NEFL, NELL1, NOTCH1, NPY, NRGN, NSFL1C, PAM, PARK7, PCDH7, PDCD5, PDGFRA, PEBP1, PLAU, PPP1R2, PPP3R1, PRCP, PRDX1, PTPRF, PTPRN2, PTPRS, PYDC1, QPCT, RWDD1, SCAMP3, SDC4, SFRP1, SIRT2, SLC16A1, SMOC1, SMOC2, SNAP29, SNCG, SNX9, SOD1, SOD2, SPART, SPOCK1, TBCA, TGOLN2, THOP1, TIMP2, TMSB10, TNFRSF4, TXNRD1, VSNL1, VSTM2B, WFDC2, WWP2, YWHAQ

Column: 41593_2024_1737_MOESM3_ESM.xlsx-ST5_Fig3-4-Supplementary_Table_5_Summary_statistics_of_associations_between_differentially_abundant_proteins_with_Aβ_and_tau-PET
Genes (128): ABL1, ACHE, ADAMTS8, ADGRE5, AMY1A, APOE, ATP5IF1, BLMH, BSG, CA14, CBLN4, CC2D1A, CCL3, CD46, CD55, CD69, CD99L2, CDH6, CELA2A, CEP170, CHI3L1, CHIT1, CHL1, CNP, CNTN3, CPLX2, CRH, CRKL, DDAH1, DDT, DKK1, DLG4, DLL1, DNAJA2, DNAJC6, DNPH1, DTX3, EGLN1, ELAVL4, ENO1, ENO2, EPHA10, ESAM, F10, FABP3, FCER2, GFRA2, GFRA3, GGCT, GLO1, GLOD4, GPI, GSR, HGF, HMOX2, HSPA2, ICOSLG, IL19, IL2RA, ISLR2, ITGAM, ITGB2, ITM2A, LDLR, LYVE1, MAMDC2, MANSC1, MAP2K1, MAPT, MDGA1, MDH1, MEGF9, MET, MIF, MMP10, MRC1, NECTIN4, NEFL, NELL1, NOTCH1, NPY, NRGN, NSFL1C, PAM, PARK7, PCDH7, PDCD5, PDGFRA, PEBP1, PIGR, PLAU, PPP1R2, PPP3R1, PRCP, PRDX1, PTPRF, PTPRN2, PTPRS, PYDC1, QPCT, RWDD1, SCAMP3, SDC4, SFRP1, SIRT2, SLC16A1, SMOC1, SMOC2, SNAP29, SNCG, SNX9, SOD1, SOD2, SPART, SPOCK1, STC1, TBCA, TGOLN2, THOP1, TIMP2, TMSB10, TNFRSF4, TXNRD1, VSNL1, VSTM2B, WFDC2, WWP2, YWHAQ
